Paper: PMC9832791
Source: Rummagene, which extracts columns of genes from supplementary tables. Genes are given as human symbols even where the study used another organism, and not in the table's order.

Column: 13019_2023_Article_2109.nxml--Gene_name
Caption: The topological parameters of network are described in Table 4. The finding indicates that **5**  Hub-bottlenecks proteins with highly degree and betweennessAPOA1BGNSPP2EAF1ACOXL
Genes (10): ACOXL, APOA1, B4GALNT1, BGN, EAF1, MCTP2, MRPL55, SEPTIN1, SPP2, ZNF843

Column: 13019_2023_Article_2109.nxml--Gen_name
Caption: The topological parameters of network are described in Table 4. The finding indicates that **5**  Hub-bottlenecks proteins with highly degree and betweennessAPOA1BGNSPP2EAF1ACOXL
Genes (18): ABCA1, ACOXL, APOA1, APOB, APP, BGN, BRAP, CDC37, CLEC4G, EAF1, MCTP2, MIPOL1, PCMT1, PLTP, SDCBP, SPP2, TGFB1, TRIM41

Column: 13019_2023_Article_2109.nxml--Hub_genes
Caption: The topological parameters of network are described in Table 4. The finding indicates that **5**  Hub-bottlenecks proteins with highly degree and betweennessAPOA1BGNSPP2EAF1ACOXL
Genes (20): ABCA1, ACOXL, APOA1, APOB, APP, BGN, BRAP, CLEC4G, EAF1, FBLN1, MCTP2, MIPOL1, NAXE, PCMT1, PLTP, SDCBP, SPP2, TGFB1, TRIM27, TRIM41

Column: 13019_2023_Article_2109.nxml--Protein_name
Caption: The topological parameters of network are described in Table 4. The finding indicates that **5**  Hub-bottlenecks proteins with highly degree and betweennessAPOA1BGNSPP2EAF1ACOXL
Genes (5): ACOXL, APOA1, BGN, EAF1, SPP2
